Paper: PMC9573969 (part 2 of 3)
Gene lists read by software from the paper's tables and supplementary files (Rummagene). Names were converted to human gene symbols, whatever the organism studied; row order is not kept.

Column: DataSheet2.xls-Table_S3-Unnamed_65
Caption: Click here for additional data file
Genes (40): SMS ABR CDH1 SAC3D1 RAD21 AIFM3 PDK3 POLD1 IL6 TGFBI UGT2B17 PPA1 UROS PLSCR1 MAGEE1 SRSF3 AP2B1 OLR1 FGF22 CD79A CLGN ACSL4 FAH WWC1 STC2 JUN MAPK12 CAT C1S RPS27L GADD45A DUSP14 CS INSIG1 GPX3 CAB39L GOT2 S100A9 RAD23A PDIA5

Column: DataSheet2.xls-Table_S3-Unnamed_66
Caption: Click here for additional data file
Genes (39): INHBB CCN5 CCT4 PTGER2 GNMT ELMOD3 CTSZ RB1 ERRFI1 IDH2 FYN PLAUR YKT6 LAP3 STMN1 RAB22A PALS1 FBLN1 CXCL10 PPP1CA NPY4R CD38 EXT2 EMP2 WAS NABP1 CTSK CIDEA HPRT1 SOCS1 YWHAH CLP1 RACGAP1 ATP6V1G1 PGAM2 MAST2 ZMIZ1 CPAP CYP2S1

Column: DataSheet2.xls-Table_S3-Unnamed_67
Caption: Click here for additional data file
Genes (41): ABCC5 LDHA WDR37 CASP1 ENO3 SUV39H1 RAP1GAP LAMP3 ACVRL1 MYC BRPF3 DUSP3 GDA PPP3R1 ATP5PB SGK1 MTOR JUP ABCA9 AURKA ZNF639 ELANE NCK1 ACAA1 DLK2 TFDP1 LSM1 SLC25A13 OVOL2 SEMA3B ITGAE CSF3R AP3B1 SGCB CKS1B NME4 MYOG TMCC2 ORM1 PLK2 PPP1R15A

Column: DataSheet2.xls-Table_S3-Unnamed_68
Caption: Click here for additional data file
Genes (41): PRIM2 PLAT HMGCR ACTN2 SDAD1 FBP1 DLG5 SPI1 MYH4 HMMR ICAM1 ITPK1 HCCS HSP90B1 EIF2S2 MUC1 BHLHE40 HGF KPNA2 CRYZ MERTK ACSL5 CASP9 CENPF PIM1 PNRC1 WNT16 SOD2 ECM1 TPD52 GBP4 POLH RETSAT IL1B BLVRA CLCN2 ZMIZ1 MYC CDKN3 PRIM1 GNAI1

Column: DataSheet2.xls-Table_S3-Unnamed_69
Caption: Click here for additional data file
Genes (41): AGO2 RELA KIF20B PDK3 GAPDH VPS28 LONP2 MSH2 INSIG1 ZNRF4 SOX3 SLC35B2 WARS1 HMOX1 APOC1 EGR2 CDK4 MAPKAPK2 ESRRA HADHB AEBP1 ATP6V1H LAMA2 TMEM164 MAP3K7 ABCA2 CLU RDH16 GYPC HPGD E2F1 NCOA7 EIF4A2 CDA RBP4 SLC6A14 TNFRSF21 GATA1 IL4 RAB40C PMP22

Column: DataSheet2.xls-Table_S3-Unnamed_70
Caption: Click here for additional data file
Genes (41): IL15 GCKR GBF1 ATP5PD INMT SOD2 CXCR4 ITGB1BP2 CDKN3 ATF3 ERCC5 LAYN CRIP2 TNFRSF21 LY96 RBM38 STAT2 HBEGF CDON PGF EIF4E ANKH CHAF1A PIK3R5 WASF2 AGFG1 ATXN2 SNRPD3 MT3 DHCR24 FDPS FSTL3 CHPT1 DHFR HIBCH TSG101 PSME1 TNFAIP6 SOCS3 TMEM140 ARL3

Column: DataSheet2.xls-Table_S3-Unnamed_71
Caption: Click here for additional data file
Genes (41): NFIL3 ABCA8 CDH13 GPC4 PPP1R2 MYH10 KLK8 SUCLG1 DHCR7 GNAI3 ATAD2 MEF2C GRB2 ALB MED13L SLC2A6 UGDH SLA NOLC1 TPM2 CASP7 GAPDHS SNAP91 PIK3R3 CTSS IL7R USP11 KRT18 CDA LGALS3 CD74 PRDX2 FLT4 ISG20 PFN1 PDHA1 NT5E SLC12A3 IARS1 PSMD1 KLK10

Column: DataSheet2.xls-Table_S3-Unnamed_72
Caption: Click here for additional data file
Genes (41): IL18 RACK1 TAF1C GSPT1 GMPR SPON1 PSMG1 NOTCH2 MTHFD1 PTGER4 SRF FADS1 RPA1 ALCAM CENPE CNN2 IRF1 FLT3LG RNF123 CD47 DDIT3 SERPINC1 STAT5A SEMA3B RHOB DDX10 ECD PFKM YBX2 ELOVL5 NOS1 CHST2 PRSS36 CAV2 IRF2 NDUFA8 INHBA GSTZ1 LUM EGFR IMMT

Column: DataSheet2.xls-Table_S3-Unnamed_73
Caption: Click here for additional data file
Genes (41): BUB3 CHFR GEMIN4 ITGA7 ADH7 TGFB1 CNN3 STMN1 DNTT PFN1 BMP2 MINPP1 UCHL5 DLD PLA2G12A STS KRT18 LMNA TMEM45A CKM ATP1A1 TARBP2 RET CYTH2 PSMA3 PRF1 TRIM14 GABBR1 GNE RAPGEFL1 DAB2 FABP5 CCND2 IDH3B TAOK2 DUSP5 DIO1 ANXA1 SYNJ2 GOT2 SLC38A2

Column: DataSheet2.xls-Table_S3-Unnamed_74
Caption: Click here for additional data file
Genes (41): RXRA MAPK10 TIPIN PDLIM3 OPA1 FCGR1A TNS1 SMAD7 BNIP3 SMARCC1 HMGCS1 YKT6 FUCA1 GADD45B SMC1A IGFBP7 PLEK2 SLC16A1 BCAN TARS1 GZMB MID1 TRAF1 ITIH1 PABPC4 AMIGO2 MDH1 PROCR CPB1 IL12RB1 TNP2 DHRS1 EMP3 CD82 B4GALT2 POLH SERPINB2 JAK2 S100A11 MRAP CSF2

Column: DataSheet2.xls-Table_S3-Unnamed_75
Caption: Click here for additional data file
Genes (41): SLC25A11 CPEB2 CALR FUT8 CACNA1H VNN1 IGF2 CETN2 PRSS23 TJP3 CRAT EPCAM LCLAT1 ALDH18A1 H2AC25 PLIN2 CCT5 LCP2 MAP1B TK1 ARID5B MDK INSIG1 FDXR NFIL3 KLC1 BASP1 EZH2 RNF4 MAGIX MARCHF1 IL2RA ZW10 ITGB1BP1 SLC26A2 CTSE IL7 TNFSF9 CDK2 ILF3 ATF3

Column: DataSheet2.xls-Table_S3-Unnamed_76
Caption: Click here for additional data file
Genes (40): POLD1 SIAH1 HBZ SOCS3 ATP5ME SOCS1 THEM4 SLC22A5 CNDP2 NMUR1 SERPINE1 CDC7 ETFDH TTR SLC26A2 DNAJA1 MIOX GSN CDC14B PRPS2 TP63 ARHGDIG NR1H4 IFI30 GALC FBN1 TENT4A ZEB1 MARK4 CAV1 IL3RA CDCA8 DMTN IFNB1 ITGA5 INPPL1 PTPN11 DDIT4 SQLE CYC1

Column: DataSheet2.xls-Table_S3-Unnamed_77
Caption: Click here for additional data file
Genes (40): CANT1 FCMR TRIB1 HSPA9 ARL4A HSPA4L RIT1 ESPL1 CALML5 CD36 TNFAIP8 ALDH2 ARL8A ITPK1 RETSAT IRF2 SLC6A6 ADAM10 SULT1A1 PDHB VCAN SNAP25 KLF1 IL12RB1 IGFBP5 CDKN2A SLC25A19 MST1 INCENP HDGF CYFIP1 ACP1 IL2RB CACNG1 JAK2 PTEN CLDN6 MGP AMPD3 CASP5

Column: DataSheet2.xls-Table_S3-Unnamed_78
Caption: Click here for additional data file
Genes (39): IRF1 IFI30 ACE SULT2B1 EPHX1 CSF1 F3 BCL2 PPFIA4 XRCC5 SLC29A1 GPC3 RNF11 ARPC2 PRPF31 STAT4 RAB5A XPO7 TIPARP KRT1 HLA-DMA CEP57 PDE4B ATP5MF NCAPD2 MKNK2 SLC12A2 PCP4 CDK7 VEGFA ECI2 CHKA TLR1 DYRK1A FETUB SMAD7 CCR1 SEC11A CKS1B

Column: DataSheet2.xls-Table_S3-Unnamed_79
Caption: Click here for additional data file
Genes (40): CD7 ABHD4 IL15 CNTFR LPAR1 ALDOA PARP12 SNX24 PPP2R1B BCAR3 CXCL1 NDST1 SOD1 MB DGCR8 KLF7 CYP1A1 EIF4A3 MKRN1 NDUFB7 B3GALT6 PRRX1 UXT PAPSS2 RANBP1 NEK7 CYP51A1 EXO1 CCT2 BRAF CPQ MTHFR SDHD RXRG GOLGA4 RELA FGL2 CROT SRC GPD1L

Column: DataSheet2.xls-Table_S3-Unnamed_80
Caption: Click here for additional data file
Genes (40): HLA-DOB SULT1A1 BIRC2 SMOX H2AJ PBX2 HSPA5 CNP TFAP2C RAD51 ALDH1A1 KARS1 IRAK2 TNFAIP6 ACTN1 SEC24D NAB2 FGL2 MRE11 GAD1 ATP6V1F WNT5A POP4 CDK5R1 ACSL5 IDH2 LCK SPOP SPHK1 C3AR1 IRS2 PRNP PTK2 ARHGAP4 H2AZ1 VDAC3 CAB39L CTSE ABCB11 PLA2G2A

Column: DataSheet2.xls-Table_S3-Unnamed_81
Caption: Click here for additional data file
Genes (40): UGT2B17 TRIM26 EEIG1 TENT5A SDC1 AP1G1 ENO2 ITGB3 SCHIP1 HSDL2 ERO1A TRAF4 TFDP1 AKR1C2 CDO1 SAP30 TFDP2 EEF1AKMT1 MTX2 CD8A RIPK2 CXCL6 DDT TTC39A MAPK14 F3 DEK ATOX1 RPS6KA3 ENO1 CXCL9 PEX11G POMC SURF1 TRAF1 CDC42EP4 KIF4A ME1 MYOT ARPC3

Column: DataSheet2.xls-Table_S3-Unnamed_82
Caption: Click here for additional data file
Genes (40): SLCO1A2 IL4R GAA IDI1 CADM1 TKFC MEF2D CD44 HMOX1 CTSF PUS1 CELSR2 MXI1 HMGCS1 TLR8 ICAM1 EIF4G2 SDHB IFT88 GJA1 PIK3CA PLOD2 SASS6 MAPK1 CAPN5 CEBPG VDAC3 MAP4K2 TSC22D1 PNP MMP14 LITAF PITX2 LMNB1 ERBB2 BCL2 ALDOA CCND1 ADORA2B VCAM1

Column: DataSheet2.xls-Table_S3-Unnamed_83
Caption: Click here for additional data file
Genes (40): IER5 PRSS23 TMPRSS6 PTEN SERPINA6 KPNB1 LSR UGP2 SDHC HBB MDH1 SMTN CMTR1 GOSR2 KIF22 XPOT NCK1 IER3 CCL4 LATS1 IGF1 P2RX7 BAG3 CSRP1 PDLIM5 IL7 GRK5 SDC4 KLK7 ALDH1A1 TNFAIP6 ADA NPTXR CD151 ITGAV PCOLCE TKTL1 ID2 CD274 CYB5B

Column: DataSheet2.xls-Table_S3-Unnamed_84
Caption: Click here for additional data file
Genes (40): CIITA CD47 SSR3 OLFM1 MOSPD1 KLKB1 CLN8 TMEM50A TAX1BP3 CACNA2D2 KDELR3 NEK2 NCS1 SHMT2 IL2RG EIF2S3 ATP5MC2 GREM1 SULT1B1 STBD1 RPS6KA3 CD1D SRM TMEM100 THNSL2 JPT1 BCL2L10 UNG CDKN1A CALB2 DUSP1 NME3 CPM SLC11A2 SLC27A1 CD44 GZMB CXCL11 OPHN1 MIF

Column: DataSheet2.xls-Table_S3-Unnamed_85
Caption: Click here for additional data file
Genes (40): INHBA STAM PFN1 RAPGEFL1 WASL BCKDHA CD2 NANP UBA2 CCL7 CSF1 DCPS ITGB1 NR1I2 SELL VLDLR LPAR6 CNTN1 SMC1A STAM2 TXNRD1 GCDH IER3 ADAMTS1 GAA CHRNG PLAUR CA2 CEBPB RDH11 GABARAPL1 NAMPT LBR SLC25A37 RCE1 CNP GTF3C5 IMMT TSC22D1 MSRB2

Column: DataSheet2.xls-Table_S3-Unnamed_86
Caption: Click here for additional data file
Genes (40): MAP3K11 SELP IL11 PKLR NR4A2 AMACR GRINA PLAU C3 CTBP1 KPNB1 H1-6 TSPAN4 ABCA1 CCNE1 G6PD TPD52L1 HUS1 GADD45G MOV10 MDH2 NCOA4 P2RY2 GCH1 NT5C FASLG ZNF292 LTB COL5A3 GPD2 ASB13 RGS16 CALM1 CNOT2 TFPI2 CAV1 SLC30A1 GC TMBIM6 ASCL1

Column: DataSheet2.xls-Table_S3-Unnamed_87
Caption: Click here for additional data file
Genes (40): CBX8 SLC25A3 HSD11B2 DOCK9 GPR18 GMCL1 SOS1 ALDH3A1 AK1 MMP3 NOD1 RHOB ABCA4 CD40LG KIF20B NHERF1 LEP SNAP23 STAB1 MMP2 IL17RB CD36 STC2 BID COL11A1 TIPARP AKAP12 HRAS MYC CASP8 ABCA1 PSMA7 HYCC2 ACOX2 SHC1 CDCA3 VCAN IGFBP1 ABCB6 HSPB2

Column: DataSheet2.xls-Table_S3-Unnamed_88
Caption: Click here for additional data file
Genes (39): SCN1B PLAUR ABCA3 SPCS3 FPR1 KRT13 DAPP1 RAB1A POLG2 SGCA IL2RA TTR CD36 HTRA1 CES1 TXNIP TNFRSF9 CDC42BPA CISH FFAR2 VDAC2 SLC35B2 SLC6A8 SCD MTNR1A PTH1R ADCY6 GTF2H1 SLC22A5 ABL1 CDH8 ATP6V1D MEP1A TRA2B SOD1 KYNU ASF1B TPST1 TOP1

Column: DataSheet2.xls-Table_S3-Unnamed_89
Caption: Click here for additional data file
Genes (38): POLA2 PTK2B FRK HCLS1 ATP1A3 ODC1 IL6ST ERCC3 TIAM1 GLA PGM2 EBP COX5A SLC23A1 GP1BA PTBP2 H2AX TFRC FGF2 SGK1 HELZ2 NLRP3 CAVIN3 SHMT2 RFC4 ELOVL6 SLC25A28 GP2 TAP1 UBE2D3 PROK2 RASGRP1 PDHB VDAC2 BDKRB2 CDK13 PDS5B ZFP36L1

Column: DataSheet2.xls-Table_S3-Unnamed_90
Caption: Click here for additional data file
Genes (39): DBF4 SRSF1 TDO2 PSME2 SELL SLC1A4 NAP1L2 PTGES CCND3 IGF1R TIMELESS APRT TMEM176B GYS1 GNAI3 SFMBT1 SDC1 EPB41L2 ACADM PA2G4 LTC4S APOA1 KIF1B DHRS2 ATP6V1B1 NUDT12 ATXN1 CD207 USP14 CDK6 HYAL2 PLAT CCN5 RCL1 TNIP1 PNO1 COX7A1 CAB39 SNTB1

Column: DataSheet2.xls-Table_S3-Unnamed_91
Caption: Click here for additional data file
Genes (39): NAMPT EIF3A AKAP12 ITSN1 PIK3R3 IFNGR1 PRKAR2A SULT2B1 GSTT2 PTCH1 ADORA2B TKTL1 SERPING1 WRAP73 GADD45A TRAFD1 STIL SERPINA1 ERCC8 FOSB LARGE1 ABCA1 MYL9 PERP FASN AP2M1 ADRM1 RPS14 COX7A2L CCR8 STX12 HELLS COL4A2 AQP3 LCP2 TACR1 SPARCL1 TOP1 PCBP1

Column: DataSheet2.xls-Table_S3-Unnamed_92
Caption: Click here for additional data file
Genes (39): CCL5 APP ZBTB16 PAOX NOCT BHLHE40 MAP3K7 OPN3 MGAT1 PLAT ENO3 ABL1 CRABP2 TGFA HNRNPA1 GP1BA RMDN3 PLXNB2 SIT1 H1-0 TF NPM1 IMPDH2 MEST BATF2 TTK TIMM17A EPOR PLG SHROOM1 NBN RAP2B ACTR3 FOSL2 SLC7A1 KCNK15 UBE2S CD63 SPEG

Column: DataSheet2.xls-Table_S3-Unnamed_93
Caption: Click here for additional data file
Genes (39): S100A4 IFNAR2 TGIF2 SLC67A1 PRKAG1 NCK2 DTYMK NKX2-5 CTF1 HMOX1 CRABP1 PRKDC LDLR TOM1L1 TNRC6B ADRA1B LRRC15 CHST2 KRT13 RNF31 SCG3 CNOT6 BRCA1 PEF1 PSME1 CD81 COQ8A POLB CDKN1A PNRC1 RIPK2 COL3A1 CCNA2 DMC1 PRKN MTCH2 ATP6V1E1 HSD17B14 KIF2A

Column: DataSheet2.xls-Table_S3-Unnamed_94
Caption: Click here for additional data file
Genes (39): ROCK1 DIO2 ANO1 MAFF GNB4 CSNK2B NDUFA3 RAN CCRL2 ID2 PPARA PHKA2 KCNMA1 PLXNB2 TOP2A SOWAHC CYBB SDCBP GNG12 PPIA FOXC1 DLGAP5 SYK PPAT COL15A1 SLC2A3 SSPN NCAPH HSPB8 SPINT2 CKS1B TNFRSF11B SOD2 VAPA CDC27 RRAGD ACSL6 HDAC9 CPA2

Column: DataSheet2.xls-Table_S3-Unnamed_95
Caption: Click here for additional data file
Genes (39): RBP1 GAPVD1 CCND1 STMN1 CARTPT IL36R CD59 KCNH2 CD69 EMP1 USP1 MEFV UBE2D3 ELF3 TRIM25 FURIN PSEN1 NUB1 SIRT2 SCGB1A1 SF3A3 BARD1 ALDH3A1 SLC1A5 PSAT1 UGDH PRKAA2 ZFP36 TIMP1 ARFGAP3 CADM2 EIF3J HEXIM1 BCR LCK SLC25A6 NCAPH2 PEBP1 SYNE1

Column: DataSheet2.xls-Table_S3-Unnamed_96
Caption: Click here for additional data file
Genes (39): ATF5 CDKN1C TRAT1 OLR1 EGFR AGRN HBEGF CHRM4 ALOX15B EIF4G1 LAP3 GSR RAB9A ERCC1 XRCC6 SPAG5 REEP1 OGFR BPHL MGST3 ORC2 IGF1R SLC23A2 GALE CXCL10 MRPL23 PROCR COMP CCNA1 RANBP9 CMPK1 ATF1 IDH3G DCN ACTA2 DAD1 ELOVL5 IL7R CLIC3

Column: DataSheet2.xls-Table_S3-Unnamed_97
Caption: Click here for additional data file
Genes (39): MET MYL12A EFNA1 YWHAZ EPB41L2 CACYBP SLC2A1 ACADVL SLC30A10 KLK11 REEP6 EFEMP2 CAPN3 POLD3 PEX11A DLG4 PSMA3 ABHD6 SLC38A3 PSEN2 CTSC EDN2 UPF3B HTR7 HTRA1 MVB12A ODC1 MYO1C CX3CL1 CDC45 TOPBP1 ATG10 SCARF1 ATXN1 PSMA2 PREP CCL22 CELF2 SPHK1

Column: DataSheet2.xls-Table_S3-Unnamed_98
Caption: Click here for additional data file
Genes (38): SYNCRIP ETFA RNF213 NOL8 IDS SOD2 MYH10 APBB1 MATN2 PABPC1 GCLM CXCL2 LCT SEPTIN9 UBE2I SIRT2 EBI3 PODXL XDH SLC30A5 EDEM1 YRDC PHLDA2 CA6 PIN1 CAT ELF1 GUK1 PLAC1 MTA1 IL1R2 KLK8 NDUFA5 MSRB1 SCG5 MAFF DUT ODC1

Column: DataSheet2.xls-Table_S3-Unnamed_99
Caption: Click here for additional data file
Genes (37): SYT11 IRS2 CDKN1A LTA4H FABP6 KLHDC3 KATNA1 PFKFB3 NEFH FZD4 NFKBIA TACC3 LRP1 PCOLCE2 ABHD2 XPO1 NEDD4 KLF4 HDAC9 BMF TIMM9 PELI1 BCAM ATP6V1D DMP1 EFEMP1 TP53 CYP39A1 HDAC2 PPARD TNFRSF1A DLD SGCD FYB1 MTREX DEF6 PTPN21

Column: DataSheet2.xls-Table_S3-Unnamed_100
Caption: Click here for additional data file
Genes (37): TES TTC39B KCNQ2 PF4 KIF18B CFB PEG3 KIF5B CDSN LAMC1 HBZ IL1B ZFPM2 AKT1 ABCB9 CCL5 SCARB1 PRPF3 RXRG SRI SERPINE2 ADRM1 DRAM2 RORA SORBS1 MAP7 IDH3A BAG1 LSM2 HCCS SP1 SFPQ POLR3K TUBD1 ELOVL5 EREG LCK

Column: DataSheet2.xls-Table_S3-Unnamed_101
Caption: Click here for additional data file
Genes (37): CELSR1 CYP4F2 TIMM8B DNAJB1 CDC25B YRDC B4GALT1 SLC30A3 MGST3 DUSP1 CPQ SLC7A2 MAPK13 PA2G4 LYN VIPR1 TMPO DCXR TM7SF2 TPX2 AR PHF3 CD86 BUB1 ACKR1 SEMA3B VBP1 RPS6KA3 GPC1 TIMP1 DCP1A CACNA1B JAG2 EPHX1 ANXA4 SEC61A1 KRT18

Column: DataSheet2.xls-Table_S3-Unnamed_102
Caption: Click here for additional data file
Genes (36): PSMA3 ATP1B3 SEMA3C ABI3BP NGF TNNT2 AP2S1 BATF CCP110 IFNGR2 MIF PLAAT3 KIF3C EFNA3 SEPTIN4 RPS19 RETSAT TGFB2 PSMA6 IFIT1 PML MYL12B BMP6 FGF2 SRSF1 TXNIP CCND1 POLA2 MMP15 PSMD9 ACTN2 CHST2 DLST SCAF8 ATP6AP1 CCL17

Column: DataSheet2.xls-Table_S3-Unnamed_103
Caption: Click here for additional data file
Genes (36): CXCR4 FKBP1B ITIH3 FUCA1 TIMM13 VPS4B RETN CNBP SERPINA6 RABIF GINS3 CYFIP2 JAK2 RAC2 SIRT6 SFN ISCA1 LHX9 RELA LIF TLR3 FEN1 ITGB2 HLA-DQA1 PPP1R3C SHROOM2 VAV2 IMP3 DRAM1 P4HA1 PSMC3 SLC7A5 BRCA2 FMO1 SQSTM1 PGS1

Column: DataSheet2.xls-Table_S3-Unnamed_104
Caption: Click here for additional data file
Genes (36): CDK2 GPR65 UQCRQ KDELR3 RPL18 TUBGCP6 BTG3 TST DPYSL4 GCH1 NPY5R KRT1 STOM LIPE CFB ACACA AOC3 AK4 MPPED2 APOC1 APLNR WEE1 ABCA3 HRG CTCF PINK1 CEL PDZK1IP1 ZNF707 NOLC1 PIAS3 FBN1 TEAD4 SLIT3 SPCS1 EGF

Column: DataSheet2.xls-Table_S3-Unnamed_105
Caption: Click here for additional data file
Genes (36): KDELR3 TIAM1 SLBP LAMA1 TALDO1 RARA ABCB7 SIGMAR1 TSN C8G SMAD2 H4C3 KNL1 SLC1A4 SULT2B1 SLC1A5 MSH5 UROD GADD45B PRKCD CASQ1 GCLC DNAJA4 SPTAN1 ESR2 NUDT9 ACVR2A DSC1 CEBPA TARDBP EFHC1 OSMR WARS1 ESYT1 BTC PNP

Column: DataSheet2.xls-Table_S3-Unnamed_106
Caption: Click here for additional data file
Genes (35): NRP1 TOMM40 KMT5A IGF2R DTNA CCL7 CCNA1 ESR1 CPT1A CHEK2 KYNU IL10RA APOC2 CD14 VDAC1 VEGFA PAK4 CLDN7 CD34 KLF5 IDH2 NOLC1 GHITM DPYSL4 GCH1 PPP1R15A CDK1 PMEPA1 KIF13B ICAM4 IFNGR2 TEX15 PALLD ITGAM PDE6G

Column: DataSheet2.xls-Table_S3-Unnamed_107
Caption: Click here for additional data file
Genes (34): STIL PSEN1 PTPRR TYMS GSPT1 IDI1 SLC6A6 MYOF CKAP4 PDLIM7 CCR2 ATP5MG SKIC3 MXD1 COL8A2 BTG2 PMM1 PTPN6 SERPINB2 SPC25 ARFIP2 CD69 SHE CLPS DGKH MRPS31 SLC38A1 KMT5A VLDLR G0S2 DNAJC15 ADORA2B MOCOS ICAM4

Column: DataSheet2.xls-Table_S3-Unnamed_108
Caption: Click here for additional data file
Genes (34): ADD1 BARD1 CEBPG CCL20 SPPL2A MSN PHB2 PPIA LTF PEA15 MICB FBN2 RBBP8 GADD45A HNRNPA2B1 KNTC1 CH25H GPR183 CCR4 HS3ST1 UBE2L6 BCAP31 TDO2 TRA2B EREG PARP2 TRAFD1 ENTPD7 TUBB2A RAPGEF3 CCN1 AK1 CD44 BTG1

Column: DataSheet2.xls-Table_S3-Unnamed_109
Caption: Click here for additional data file
Genes (34): MYBL2 IL4R TNNI3 ABCA5 VEGFB MT2A ZFP36 DECR1 ETF1 MAFF FUS DAB2 TARS1 ATP2B1 HOOK3 MIF DNAJC3 AGL TAGLN DDB1 OLFML3 MAPK11 CPN1 MCL1 CLSTN3 CAVIN1 ARG1 IGFBP2 OSGIN1 ADD3 DCTPP1 FTCD CD44 MMP9

Column: DataSheet2.xls-Table_S3-Unnamed_110
Caption: Click here for additional data file
Genes (34): ANKRA2 CAV1 PNPT1 SUCLG2 EGFR TROAP PCSK1N PFN2 CYP11B2 KCNIP2 SUCLA2 RPL6 SULT2B1 MAGI2 SMC3 NFX1 CASP2 ME1 ADD2 SOX9 P2RX4 EXOSC10 UROD RETN ATP2A2 ACTC1 ITGA2 NR3C1 TNFRSF1B PFKL VEGFA GFRA1 SUN2 RIT1

Column: DataSheet2.xls-Table_S3-Unnamed_111
Caption: Click here for additional data file
Genes (34): FARP1 MAP2K3 IDE PCLO CPOX HBEGF KLF4 TOMM70 CLDN16 SDC4 SOAT2 BMP2K MEF2A RAC1 BEST1 COQ3 CCNF RAD52 EEF2 DDIT4 DHX58 DDT KLF6 RNASEH2A NBL1 TRAF1 MID1IP1 CTH TENT4A IL16 ANXA4 PARP2 GOT2 GATA1

Column: DataSheet2.xls-Table_S3-Unnamed_112
Caption: Click here for additional data file
Genes (33): ANKRD2 DLAT BPGM NABP1 CUL3 CFP SMS IDUA EXOC2 COL1A1 PTGES3 DEK CDKN1A SVIL DOCK10 CRB3 SLC37A4 TFCP2L1 MMD DLG1 KLF6 BTG1 HSD11B2 DPP4 BTG3 ACKR5 CD44 ADCY6 GPC3 RAD51C PLCB2 FABP1 GPC4

Column: DataSheet2.xls-Table_S3-Unnamed_113
Caption: Click here for additional data file
Genes (33): CBR3 ARL6IP1 CENPM PSMA1 ATP6V1H ITGB4 BMP2 FLNA ALDOA PAIP1 CASP6 DLG4 SH2B3 HR PDCD1LG2 SCHIP1 MAPK14 CASP8 SCN1B ITGA2 CYP4B1 GADD45B CLCN3 TGM2 AKT2 ARL4A WDR1 NR0B2 COQ8A ACP2 WAS CCN1 RAD17

Column: DataSheet2.xls-Table_S3-Unnamed_114
Caption: Click here for additional data file
Genes (33): BTG2 HOPX TLE4 DGUOK CXCL8 HNF1A IFI30 ITGAL NTHL1 ARHGAP10 H2BC12 TRIB3 ABCD2 GLCE HMGB2 ACVR1B RAD51C DEPTOR BANF1 H2BC3 E2F2 RABIF DDAH1 TNFAIP3 HOMER2 PSMC6 ITGA10 NDUFB2 PPM1B LAMA2 THBS1 TANK CHRNA5

Column: DataSheet2.xls-Table_S3-Unnamed_115
Caption: Click here for additional data file
Genes (32): UFM1 CBX5 BAIAP2 CA12 ARAF GLIPR1 FDX1 CYP26B1 FYN CCL2 HPN CDC42BPA G6PC1 BTG3 MYC KLRD1 FGF22 SRC CIDEA ACE GPR83 PLPPR4 NPTX2 IFIT2 DENND2B COPB2 PDGFRB HOXD11 POLL HAGH INHBB CTPS1

Column: DataSheet2.xls-Table_S3-Unnamed_116
Caption: Click here for additional data file
Genes (32): ANPEP DSC2 IL18 SEMA4D TRIB1 TFCP2L1 ARHGEF6 FGL2 GAL ATP6V1C1 IDI1 HEXA HSPE1 VAMP8 DDC HADHA AMD1 H1-0 SIRT1 ITGA6 ATRX HPCAL4 IFRD1 PAPSS2 KDM7A PDGFB RARS1 CCNG1 ARHGEF12 SMAD5 CAVIN1 RFC1

Column: DataSheet2.xls-Table_S3-Unnamed_117
Caption: Click here for additional data file
Genes (32): HTR5A MPG HS6ST2 CD46 P3H1 NCAM1 FAM120A OXT POLD2 OPTN ACTG1 BGN STC1 KLF6 ACOX3 AADAT CBX1 CD48 SH2B2 CASP7 ETFB VWA5A F2RL1 MARCKS KALRN COL4A1 SLC1A1 AQP3 TGFBR3 TUBB2A TLR2 ATP6V1C1

Column: DataSheet2.xls-Table_S3-Unnamed_118
Caption: Click here for additional data file
Genes (32): SYNGR2 PPM1G TGFBR2 RAP1GAP TALDO1 EBP ABAT VEGFC PLCL1 MAOB ANXA10 PRDM4 MVD DRC1 NMT1 BAG1 CD48 IMMT PECAM1 CHMP1A CCND2 DSCC1 CDK1 PPP1R15A DLC1 IRF1 NIN SECTM1 DUT REEP6 SAR1B KCND1

Column: DataSheet2.xls-Table_S3-Unnamed_119
Caption: Click here for additional data file
Genes (32): JAK2 GNAI3 PTGFR IL15RA CTSD PCM1 CXCR6 HNRNPD HSPH1 MMP7 MACROH2A2 DHRS7 TSPAN13 POLA1 IL2RG NUP58 MMP14 ILF3 FBLN1 SELP PLOD1 CTNS NHERF4 FOS NDUFB4 PGM2 TXNIP FRK PSMC6 PICK1 NF2 DKC1

Column: DataSheet2.xls-Table_S3-Unnamed_120
Caption: Click here for additional data file
Genes (32): PTPRE ANKH MTMR10 SDC2 GLIPR2 DEPDC1 UQCR10 NFE2L1 ATP2C1 AFF1 SLC1A2 COL6A3 APEX1 C9 CD40 CLVS1 DUSP6 SERBP1 SLC16A1 ADAM9 ADH5 PIM1 COL15A1 NRIP2 AGO4 ETS1 OLR1 SGCD RALBP1 FDXR TYRO3 YTHDC1

Column: DataSheet2.xls-Table_S3-Unnamed_121
Caption: Click here for additional data file
Genes (32): RGS11 ELL2 CSTF2 ETFDH NMT1 RRM2 PCDH1 PLOD1 RHOB EZR AFF1 PPP2CB CRAT RHOT2 ITK TRAFD1 HINT1 GMPPB ARHGEF9 CPB2 CCNT1 CRP DCK GP1BA CNIH2 CFH RALA NSDHL KLK10 SMPDL3A PRDX5 HMOX1

Column: DataSheet2.xls-Table_S3-Unnamed_122
Caption: Click here for additional data file
Genes (32): NAGK IRF2 CYLD S100A13 AREG ABCC2 TGFB1 GPX4 CDKN2C ADIPOR2 PAXIP1 ZWINT PRDX4 COQ5 GRM8 PLSCR1 HLA-DRB1 TFAP2C DMPK P2RY2 SLC2A1 SSH2 CPEB3 NFKB1 NCR1 SLIT2 LAT2 TAPBP RPN1 ALOX15B DHCR24 MATN3

Column: DataSheet2.xls-Table_S3-Unnamed_123
Caption: Click here for additional data file
Genes (32): ERO1A MYC STRBP CFD MYH11 FURIN PSMC4 IGSF1 BCAM GBP6 FYN NSDHL ATRX ACSL4 BLVRB PDHX TG VDR BTG1 LAMA4 PIGQ EIF4E MAP4K1 NINJ1 MGLL KRT31 MYL9 RGS16 CDKN1B ETS2 CDK1 GSTM1

Column: DataSheet2.xls-Table_S3-Unnamed_124
Caption: Click here for additional data file
Genes (32): MFN2 ZBTB10 ACSS1 AGPAT3 ADCYAP1 CTH FMO1 TCF19 CCL19 SLC6A8 ELP1 PTPRJ GSR DCT SLAMF1 SERPINB6 TK2 CISH FBLN5 LIG3 RAB3GAP1 LCP2 HPRT1 NPC1 ODC1 JAK2 RELN RARS1 BRS3 KLF3 MYH9 SGCE

Column: DataSheet2.xls-Table_S3-Unnamed_125
Caption: Click here for additional data file
Genes (32): LCK TNFSF11 SLC16A3 WWP1 BAZ2A CALU KCNN4 FARP1 AIFM1 GLA PDLIM5 PSMB10 NUP50 NUDT11 CSTF3 LEFTY2 CDC6 PSME3 RAD1 BGN ALOX15 PLA2G4A CASP6 TKTL1 IGF1 USP1 ASNS PLPP3 GNAI1 HLA-G EPB41 ENO3

Column: DataSheet2.xls-Table_S3-Unnamed_126
Caption: Click here for additional data file
Genes (32): RPL22 FSHB SYNPO KLF4 HIF1A GPX4 GLRX BCL2L1 IDH3A DDX21 RPL39 BPHL MEP1B LAMP2 MT1E ADD3 TMEM176A GTF2H5 FARP1 IDH3G ANG MAPK14 SLC7A5 PRRX1 PRCP LBR CKB ACAA2 CFP PIK3CB MT2A NUPR1

Column: DataSheet2.xls-Table_S3-Unnamed_127
Caption: Click here for additional data file
Genes (32): RBL1 IL1R1 HPRT1 SRI ETFB EIF3J USP8 NBN TNFRSF12A TCN2 SCG3 POLR3G LGALS1 SRD5A3 NLGN2 PDLIM3 TMEM9B HNRNPA3 KCNH2 AHR MAP4K1 LIFR FST CXCL11 LRRC8C RHOF IDUA ATP7A RIPK1 GNA15 AMFR C1QA

Column: DataSheet2.xls-Table_S3-Unnamed_128
Caption: Click here for additional data file
Genes (32): COL2A1 MGMT ACACA DHRS2 FMOD METAP1 CDKN2AIP KLRK1 HMGCS2 ABCE1 RHOG ECT2 PTGS2 NMI MINDY1 SDC3 BOLA2 GFI1 PREB TNNI3 CCNE1 MT2A SAT1 NCBP1 ENTPD5 NUMA1 COX11 PTTG1 GPX3 EZH1 YWHAH INPP4B

Column: DataSheet2.xls-Table_S3-Unnamed_129
Caption: Click here for additional data file
Genes (32): ELOVL3 ECHS1 TNFRSF1A MAOA NXT1 GTF3C5 GPX4 FOS CTSB PTGER3 L3MBTL4 CASP3 POM121 UPP1 ISCU CD8B PVALB UBR7 EPB41 RPLP0 PPT1 RHOG PARVA HDLBP QDPR CSF1 SDC3 ID2 IGFBP5 IL33 ALDOA RAD54L

Column: DataSheet2.xls-Table_S3-Unnamed_130
Caption: Click here for additional data file
Genes (31): IL12RB2 F2 TFF2 ACSM3 COL5A1 RAPGEF6 ZNF365 PMPCA GEM S100A9 ATG4A PSMB2 CRAT MAFB ABCE1 TPBG PLEK EFNA5 KRT8 TCHH PTP4A3 TIPARP ITGB3 MPC2 LAMP2 SH3BGRL2 GPR183 POLE4 MCM2 IGFBP4 GPHN

Column: DataSheet2.xls-Table_S3-Unnamed_131
Caption: Click here for additional data file
Genes (32): PRP4K APOC3 PFKFB3 CYB5B ELF4 SNX9 PSMD12 LCP1 LTC4S EPHA2 SLC29A1 MFHAS1 BDNF EIF1AX IL6 SSTR4 KIF22 TDRD7 ITGB1 PIM1 DMRT1 PLAUR NPFFR2 ADAMTS5 CDA PMEPA1 ATP6V0B CLDN9 PKP1 PYCR1 SLC37A1 TUBG1

Column: DataSheet2.xls-Table_S3-Unnamed_132
Caption: Click here for additional data file
Genes (31): NGF COPZ2 PCGF5 YWHAE JUN SLC25A5 P2RY1 ANXA2 B4GALT1 PLEC HSPB8 LY86 GPX4 ALYREF D2HGDH IFNAR1 HSPA13 CTCF MYL4 AMH CXCL1 SC5D PTPRE MYLK CSAD UCK2 ID1 SLC24A3 TFF3 HIF1A GAD1

Column: DataSheet2.xls-Table_S3-Unnamed_133
Caption: Click here for additional data file
Genes (32): ARID4A CANX TGFB1 MRPL40 FOXC1 SSPN BMP2 ICOSLG CA2 STC1 GGH SNAI2 USP11 TLR2 PGAM2 PDCD1 EGFR RNF19A VTN IFITM3 EIF4E3 ACHE MCM7 CALCR FCGR2B CNOT9 STAU1 F3 ADSL DLST CFTR MAPKAPK3

Column: DataSheet2.xls-Table_S3-Unnamed_134
Caption: Click here for additional data file
Genes (31): CHRNG SUCLA2 SERPINA3 CUL1 SFRP1 ID2 SCN8A ACKR3 ESRP2 SLC16A7 KIF20A SQOR RNASEL TUBB NPR2 DDIT3 VAMP8 SLC7A11 GBP2 ICOS YWHAQ RPN1 COX15 ARHGDIA TIMP3 GNAI2 GAL ICAM2 JAM3 BTG2 RASGRP1

Column: DataSheet2.xls-Table_S3-Unnamed_135
Caption: Click here for additional data file
Genes (32): SERTAD3 VDAC1 EMP1 ALCAM IFITM1 HSPA4 GYS2 ETFDH ATP2B1 PRKCA CD274 PKIA KLF10 SDHA REV3L ACOX2 SMC6 SLC11A2 MTARC2 PFKP NTRK3 UPF1 AURKA RGS16 PRKCG TOB1 KCNE2 CASP9 CYB5A PLOD3 IP6K1 IGF1R

Column: DataSheet2.xls-Table_S3-Unnamed_136
Caption: Click here for additional data file
Genes (30): DR1 EDF1 ALAS1 NAV2 CTSS MFSD6 KCNJ2 IL6 HNF4A XPNPEP1 FHL2 FBXO5 NIBAN1 HOXB1 ZW10 SMARCC1 DLD CD38 FDFT1 ADIPOR1 NBL1 IRAK1 MARCKS RPS9 SLC37A4 HRG LTB PPT1 CAV1 CDH15

Column: DataSheet2.xls-Table_S3-Unnamed_137
Caption: Click here for additional data file
Genes (31): LHPP PA2G4 ZBP1 ITIH5 LY6E APLP1 S100A1 KLHDC8A TBK1 HDAC5 SFN GSDME ASNS DNM1L MNAT1 TYR OSTC DNAJC1 USP12 KIT SLC25A4 NUSAP1 ENPP1 FGF18 PLSCR1 CXCR4 MTIF2 ABCC5 SNRPD2 SHC1 LAMB3

Column: DataSheet2.xls-Table_S3-Unnamed_138
Caption: Click here for additional data file
Genes (30): CPE SEC11A SMC2 IL18R1 CEBPB IL33R CPT1A APBB2 DCUN1D1 ATP6AP1 IRF7 TMED2 FKBP4 GZMA CNTFR SDHC HNRNPU UPP1 PXN TPSAB1 FBLN2 EFNA3 GLUL ANXA1 OPN3 BANK1 GNB2 CD302 SSRP1 MPZL2

Column: DataSheet2.xls-Table_S3-Unnamed_139
Caption: Click here for additional data file
Genes (30): STX3 ALDH1L1 IL10 MSX1 BCAT1 WNK4 RBM14 NAP1L1 HDDC2 PIK3CD CP IL5 ATL2 CD81 CYP4A22 TOR1B ARF4 BCAR1 TRIP10 ABHD2 STIP1 GFUS SLC25A20 CLU TOP2A AARS1 SPARCL1 NASP MYO1C CD55

Column: DataSheet2.xls-Table_S3-Unnamed_140
Caption: Click here for additional data file
Genes (30): IFNGR1 EIF5 AURKA KLF7 PSMD3 ANP32E ABCB1 DCAF10 LIF GPAT4 NFASC CD96 DLC1 GABARAPL1 KCNA3 NPHS1 MTRR F2RL1 AR CBR1 PSMB5 PTX3 RBCK1 RAE1 RPA2 HSPA5 CD2AP ISG20 ACSL1 FGFR3

Column: DataSheet2.xls-Table_S3-Unnamed_141
Caption: Click here for additional data file
Genes (30): AKAP13 UMPS PLIN2 MT1E PSMD13 CCN2 COX17 AQP7 FZD8 RPL36 APOE USH1C PDE4B COL1A1 B3GNT3 HAS2 RRM1 HMGB3 SCGB1A1 CSK LPCAT3 SLC20A1 YPEL5 GNB2 ENO2 SQLE PIK3R3 SLC39A6 KLF9 SGK1
